Paper: PMC3919920
Gene lists read by software from the paper's tables and supplementary files (Rummagene). Names were converted to human gene symbols, whatever the organism studied; row order is not kept.

Column: ol-07-03-0755.nxml--Gene_probe
Caption: discrimination between cDNA and gDNA and Universal Probe Library (UPL) numbers are provided in **Table I**  Gene-specific primer sequences and probe numbersGAPDHVEGFAVEGFCVEGFR2STAT3MMP-2MCL-1CASP8CASP9
Genes (8): CASP9, VEGFA, MMP2, STAT3, VEGFC, CASP8, KDR, GAPDH
